Source: Rummagene, which extracts columns of genes from supplementary tables. Genes are given as human symbols even where the study used another organism, and not in the table's order.

Genes (8): BAX BCL2 CASP3 CCND1 EGFR MAPK8 RELA VEGFA
Column: fphar-12-761980.nxml--Protein
Caption: regulating above eight DGEs. The interaction was scored, and the results are shown in **Table 3**  Docking scores of eight major highly expressed molecules with major active componentsBAXBCL2CASP3CCND1EGFRMAPK8RELAVEGFA

Paper: PMC8640358
